Paper: PMC8260725
Source: Rummagene, which extracts columns of genes from supplementary tables. Genes are given as human symbols even where the study used another organism, and not in the table's order.

Column: 41467_2021_24460_MOESM6_ESM.xlsx-Figure_3-Fig_3b
Genes (9): FKBPL APH1A FBXL2 ZBTB20 CPEB1 SMAD2 CALR EPAS1 RAF1
